Paper: PMC12380606
Source: Rummagene, which extracts columns of genes from supplementary tables. Genes are given as human symbols even where the study used another organism, and not in the table's order.

Column: 41375_2025_2693_MOESM2_ESM.xlsx-Table_S3-Unnamed_1
Genes (178): ACTB, ACTR3B, AGO4, AK9, ALOX5, ALOX5AP, ANKRD52, ARHGAP26, ARHGDIB, ARNT, ARPC5, ARSA, ARSG, ATF5, ATG16L1, ATP5MC1, BAG5, BEST1, C19orf38, C19orf47, C1orf162, CALR, CAPG, CASP9, CAST, CCND3, CGRRF1, CLOCK, CNR2, COL17A1, COQ10B, COTL1, CSTF1, CTSD, CXCL8, CYP1B1, DCLRE1C, DGAT2, DNPEP, EGR2, FAM111B, FBXO8, FCER1G, FCGRT, FGR, FLOT1, FOCAD, FTH1, GAL, GMFG, GRN, GSN, H2AZ1, HLA-B, HLA-C, HP, HSP90AB1, HSPBAP1, HSPD1, IMPDH2, INAVA, INPP4B, IQCE, ITGB2, JAK2, KAT2A, KCNE3, KIAA1191, KYAT3, LAPTM5, LGALS1, LIMS1, LYZ, MACIR, MAN2A2, MARF1, MCEMP1, MNDA, MPO, MPZL3, MVD, MYC, MYL12A, MYL6, NCF1, NCF2, NCOA7, NCOR2, NEK6, NPM1, NUMB, ORAI2, PACSIN2, PATZ1, PDXK, PEBP1, PIGQ, PIK3C3, PLAC8, PLAUR, PLEC, PLEKHM1, PLPPR2, POLB, POLR3G, PPP2R5C, PTAR1, PTGER2, PTMA, PTPN12, PTPRC, RAB31, RASAL1, RBM5, RCAN1, REL, RFT1, RGS14, RHEX, RINL, RNASEL, RPL13A, RPL3, RPL35, RPL36, RPL37, RPL4, RPL5, RPL7, RPS12, RPS15, RPS18, RPS2, RPS27A, RPS29, RPS5, RPS8, S100A11, S100A6, S100A8, S100A9, SAMSN1, SERPINB1, SERPINB2, SH3BGRL3, SIRT1, SLC7A11, SMIM14, SMURF1, SOD1, SPG11, ST8SIA4, SUCNR1, TDP1, TECPR1, TFPT, TFRC, TGM5, TIPE2, TIPRL, TMEM177, TMIGD3, TNFRSF10B, TRIP6, TTC38, TUBGCP5, TYMP, TYROBP, UBIAD1, UQCC4, VPS11, ZBTB1, ZFAND3, ZNF33B, ZNF570, ZNF597, ZNF780B, ZUP1

Column: 41375_2025_2693_MOESM2_ESM.xlsx-Table_S5-Unnamed_8
Genes (37): ACTG1, ARHGEF4, CCDC91, CISD2, COP1, CTDP1, CXCL12, DMWD, FAM217B, GPRC5B, GPRIN2, GREM1, HACL1, HDAC4, KCNMA1, KCNQ5, MAD1L1, MICA, MST1, MUC6, NEFM, NINL, NSMCE4A, PDE10A, PDE4C, PGGHG, PLXNA1, PTOV1, RAET1G, RNF34, SLIT2, SYNCRIP, TGIF1, TLE3, TMEM45B, TUBGCP4, ZSCAN29

Column: 41375_2025_2693_MOESM2_ESM.xlsx-Table_S6-Unnamed_8
Genes (58): ADCY4, AFDN, ARFRP1, CCND3, CDKN1A, CHDH, CNIH3, COL9A2, CYFIP1, DCAF11, DSE, E2F4, ECE1, ESR1, F12, GALR1, GAS6, GRIP2, GUCD1, KCNAB2, KIF6, LAMB2, MAEL, MED15, MICAL1, MTA1, MYB, MYL3, MYL5, MYLK, NFAT5, NOL4L, OTOF, PAQR5, PLXNA4, PNPLA1, PPARA, PPP5C, PRSS36, PTPRU, RALBP1, RGS20, RGS9BP, RPL18, SCN1B, SLC22A11, SLC22A8, SLC33A2, SLC66A2, TICAM1, TIMM29, TMEM259, TRIB1, TUBB8B, TXNL4A, UROS, WDR48, ZGPAT

Column: 41375_2025_2693_MOESM2_ESM.xlsx-Table_S9-Unnamed_1
Genes (1598): ABCA1, ABCA13, ABCA2, ABCB10, ABCG1, ABHD14A-ACY1, ABHD14B, ABHD4, ABI3, ABLIM1, ACACB, ACE, ACOT2, ACP5, ACP6, ACSL1, ACSM3, ACSS3, ACTB, ACTG1, ACVR1, ACVR2A, ACY1, ACY3, ADA, ADAM28, ADAM8, ADAMTS1, ADAMTS14, ADAP2, ADARB1, ADGRA3, ADGRB1, ADGRE2, ADGRE3, ADGRG3, ADGRG5, ADGRL3, ADISSP, ADM, ADM2, ADORA2A, ADORA3, ADRB2, AEBP1, AFDN, AFF3, AGRN, AHR, AIG1, AIM2, AJUBA, AKR1B1, ALDH1B1, ALDH1L2, ALDH5A1, ALDOA, ALDOC, ALG3, ALOX5, ALOX5AP, AMIGO2, AMOTL1, AMPD3, ANGPTL6, ANK2, ANKRD12, ANKRD18A, ANKRD22, ANKRD50, ANKRD55, ANO7, ANO9, ANTKMT, ANXA1, ANXA2, ANXA3, ANXA8, AOC1, APBB3, APEX1, APOBEC3C, APOBR, APOC2, APOL6, APRT, AQP9, ARAP2, ARAP3, AREG, ARFGAP3, ARG1, ARHGAP31, ARHGEF12, ARID3B, ARID5B, ARK2C, ARL10, ARL4C, ARL5B, ARRDC4, ASB2, ASPNAT, ASS1, ATAD3A, ATF3, ATF5, ATOSA, ATP10A, ATP10D, ATP13A2, ATP2B1, ATP5F1A, ATP5F1D, ATP5MC1, ATP5MC2, ATP8B3, AXL, AZU1, B3GNT5, B3GNT7, B4GALT2, B9D1, BAHCC1, BAIAP2, BATF3, BBC3, BCL11A, BCL2A1, BCL3, BCL6, BCL9, BEST1, BHLHE40, BHLHE41, BIK, BIRC3, BLVRB, BMAL1, BMF, BMP8B, BNC2, BOLA2B, BOP1, BPI, BSPRY, BTG1, BTG2, BZW2, C19orf38, C1QA, C1RL, C1orf21, C3, C3AR1, C5AR1, C5AR2, C5orf34, C9orf72, CABLES1, CACNA2D3, CAD, CALHM2, CALHM6, CALM3, CALR, CAMK1D, CAMK2D, CAMSAP2, CAPN2, CARD16, CARD19, CBS, CCDC106, CCDC34, CCDC71L, CCDC82, CCDC85B, CCDC86, CCL1, CCL2, CCL20, CCL23, CCL24, CCL3, CCL3L1, CCL4, CCL4L2, CCL5, CCNA1, CCND1, CCND2, CCNG2, CCPG1, CCR1, CCR2, CCRL2, CD101, CD109, CD14, CD163L1, CD180, CD24, CD276, CD300A, CD300C, CD320, CD37, CD40, CD48, CD52, CD55, CD58, CD59, CD69, CD70, CD74, CD82, CD83, CD86, CD9, CD93, CD96, CDA, CDC20, CDC42EP3, CDCA7, CDCP1, CDH24, CDK17, CDK20, CDKN1A, CDKN1C, CDKN2B, CEACAM19, CEACAM4, CEACAM6, CEBPA, CEBPB, CEBPE, CELSR1, CENPK, CENPQ, CENPV, CENPX, CEP57L1, CEP70, CERCAM, CES1, CFD, CFH, CFL1, CGREF1, CHAC1, CHCHD10, CHCHD6, CHI3L1, CHLSN, CHPF, CHRNA6, CHST13, CHST2, CILP2, CKAP4, CKB, CLC, CLDND1, CLEC11A, CLEC2B, CLEC4A, CLEC4D, CLEC4E, CLEC5A, CLEC7A, CLECL1, CLGN, CLIC4, CLMB, CLMN, CLTCL1, CLU, CLUH, CMBL, CNIH3, CNR2, CNTNAP4, COCH, COL14A1, COL17A1, COL4A2, COL9A2, COMTD1, CORO2A, COXFA4L3, CPD, CPEB4, CPM, CPNE8, CPVL, CPXM1, CR1, CREB5, CREBRF, CRELD2, CREM, CRIM1, CRIP1, CROT, CRTC1, CRY1, CSF1, CSF1R, CSF2RB, CSGALNACT2, CSRNP1, CST3, CSTA, CTH, CTNNA1, CTNNBIP1, CTNND1, CTSG, CTSH, CTSL, CTSW, CTSZ, CTTN, CXCL16, CXCL2, CXCL3, CXCL6, CXCL8, CXCR2, CYB561, CYC1, CYFIP2, CYLD, CYP11A1, CYP1B1, CYP3A5, CYP4F3, CYP51A1, CYTIP, DAPP1, DCAF4L1, DCTPP1, DCUN1D3, DCXR, DDAH1, DDIT4, DDIT4L, DDN, DECR2, DEFA1, DEFA1B, DEFA3, DEFA4, DEFB1, DENND2D, DEPTOR, DERL3, DGCR6L, DHCR24, DHCR7, DHRS11, DHRS3, DHRS4, DHRS4L2, DIRAS1, DKK2, DLEU7, DLX1, DMWD, DNAH8, DNAJB14, DNAJB2, DNAJB9, DNAJC12, DNASE2, DNMT3A, DNPH1, DOCK10, DOCK4, DOK2, DPCD, DPP7, DPYD, DPYSL2, DRAM1, DSP, DST, DTNA, DUSP1, DUSP16, DUSP2, DUSP4, DUSP5, DYNC2I2, DYSF, E2F7, EBPL, ECE1, ECI2, EDN1, EEF1A1, EEF1G, EEIG1, EGFL7, EGR1, EIF3CL, ELANE, ELK3, ELOB, ELOVL6, EMID1, EMILIN1, EMP1, ENC1, ENDOG, ENO1, ENO2, ENPP2, ENPP4, ENTR1, ENTREP3, EPB41L2, EPB41L3, EPX, ERG, EVI2A, EXOSC5, F13A1, F2RL3, F3, F5, FAAP100, FABP5, FADS1, FADS2, FADS3, FAHD2B, FAM111B, FAM124A, FAM229B, FAM43A, FAM81A, FARSA, FASN, FBL, FBN2, FBP1, FBXL13, FBXL18, FBXO32, FBXW9, FCAR, FCER1G, FCER2, FCGR2A, FCGR2B, FCGRT, FCMR, FCN1, FDFT1, FDPS, FER, FES, FEZ1, FGD4, FGFR1, FGFRL1, FGL2, FGR, FILIP1L, FJX1, FKBP8, FLOT1, FLRT2, FLT3, FMNL3, FNDC10, FOLR3, FPR1, FPR2, FRMD3, FRMD4B, FSCN1, FST, FSTL5, FTH1, FTL, FUOM, FUT7, FYN, FZD3, G0S2, G6PC3, GAA, GABARAPL1, GADD45A, GAL, GALK1, GALM, GAMT, GAPDH, GAS2L3, GAS6, GATA2, GATD3, GATM, GBGT1, GBP2, GBP3, GCAT, GCDH, GCH1, GCSAML, GCSH, GDA, GDAP1L1, GDF15, GDPD5, GEMIN5, GGT5, GHRL, GIPR, GJA3, GJB2, GJB6, GLIPR2, GLIS3, GMFB, GNG11, GNG2, GNG7, GOLGA8A, GPAT3, GPATCH4, GPD1L, GPHRB, GPI, GPR137B, GPR141, GPR183, GPR22, GPR35, GPR65, GPR68, GPR84, GPR85, GSAP, GSDMB, GSDME, GSG1, GSN, GSTM1, GSTM3, GSTP1, GTF2H2, GTF2H2C, GTF2IRD1, GTF2IRD2, GXYLT2, H1-0, H1-2, H2AC18, H2AC19, H2AC6, H2AJ, H2BC11, H2BC12, H4C12, H4C8, H4C9, HAGHL, HAL, HAVCR2, HBEGF, HCK, HCST, HDAC9, HDC, HDGFL3, HEG1, HELZ2, HES6, HGF, HGH1, HIF1A, HILPDA, HIP1, HIP1R, HIPK2, HIVEP1, HIVEP2, HK1, HK3, HLA-A, HLA-B, HLA-C, HLA-DRA, HLA-G, HMOX1, HNMT, HP, HPDL, HPGD, HRH1, HRH4, HSD17B7, HSD3B7, HSH2D, HSPA13, HSPB1, HSPG2, HVCN1, HYAL3, ICAM1, ICAM2, ICOSLG, IDH2, IER3, IER5, IFI16, IFI30, IFITM1, IFITM2, IFITM3, IFT122, IFT57, IGFBP4, IGLL1, IGSF10, IGSF6, IKZF2, IKZF3, IL10RA, IL12B, IL16, IL17RC, IL18, IL18R1, IL1A, IL1B, IL1R1, IL1R2, IL1RN, IL23A, IL24, IL27RA, IL32, IL33R, IL4I1, IL4R, IL7R, IMPA2, IMPDH1, IMPDH2, INHBA, INHBE, INKA1, INPP1, INPP4B, IPCEF1, IPO4, IQSEC1, IRAK2, IRF2, IRF2BPL, IRF4, IRF5, IRF7, IRF8, IRX3, ISOC2, ITGA1, ITGA2, ITGA2B, ITGA6, ITGA7, ITGAM, ITGAX, ITGB2, ITGB7, ITPR3, JAG1, JAK3, JAML, JMJD4, JPH1, JUN, JUNB, JUP, KAT2B, KCNA3, KCNE1, KCNH2, KCNK17, KCTD12, KCTD15, KCTD7, KDM6B, KDM7A, KHK, KIAA1549, KIF13A, KIF16B, KIF17, KIF20A, KIFC3, KIR3DL2, KITLG, KLF10, KLF6, KLF9, KLHDC7B, KLHL2, KLHL28, KLHL5, KLHL6, KREMEN1, KRT18, KRT80, KSR1, KYNU, LACC1, LAMB3, LAMC1, LAMP5, LAT, LAX1, LBH, LFNG, LGALS1, LGALS3, LGALS3BP, LGALS9, LILRA2, LILRB1, LILRB4, LMF1, LOC102724594, LPAR5, LPAR6, LPO, LPP, LPXN, LRFN4, LRIG1, LRP1, LRP10, LRP3, LRRC14B, LRRC20, LRRC25, LRRC45, LSP1, LSS, LTB, LTC4S, LUM, LY6E, LY75, LY75-CD302, LY86, LY9, LY96, LYL1, LYPD8, LYZ, MACC1, MACROD1, MAFB, MAFF, MAGEF1, MAML2, MAP1LC3B, MAP1LC3B2, MAPK13, MARCKS, MATK, MB21D2, MBNL2, MCEMP1, MCF2L2, MCOLN2, MCTP1, MCTP2, MCUB, ME1, MEFV, MEGF6, MEI1, METAP1D, METRN, METRNL, METTL26, MEX3A, MFAP4, MFSD6, MGAM, MGAT3, MGLL, MICAL1, MICAL2, MICAL3, MICOS13, MIF, MILR1, MINDY1, MIPEP, MIS12, MLC1, MLLT11, MLXIPL, MMAB, MMP1, MMP2, MMP9, MOB1B, MOB3B, MORN2, MOSMO, MOV10, MPO, MPZL3, MR1, MRAS, MRM1, MRNIP, MROH6, MRPL12, MRPL24, MRPL55, MRPS12, MRPS26, MS4A3, MS4A6A, MS4A7, MSC, MSRB3, MSTO1, MT1E, MT1F, MT1G, MT1H, MT2A, MTARC1, MTARC2, MTMR11, MTSS1, MTUS1, MUC1, MVK, MVP, MX2, MXD1, MYB, MYBPH, MYC, MYO18A, MYO1B, MYO1C, MYOF, MZB1, MZT2A, MZT2B, N4BP3, NAA80, NAB2, NAMPT, NAPRT, NAT14, NAV3, NBPF9, NCALD, NCAM2, NCEH1, NCF1, NCF2, NCOA7, NCOR2, NDFIP2, NDRG2, NDUFAF3, NDUFB10, NECTIN1, NECTIN2, NEDD4, NEFH, NEK7, NENF, NEURL1, NFAM1, NFAT5, NFATC1, NFE2, NFIA, NFIL3, NFKB2, NFKBIA, NFKBID, NFKBIZ, NHP2, NIBAN2, NIBAN3, NINJ1, NIPA1, NIPSNAP1, NKD2, NKG7, NLN, NLRC3, NLRP1, NLRP12, NMB, NME1, NME1-NME2, NME2, NOD2, NOG, NOTCH1, NPDC1, NPIPA7, NPIPA9, NPIPB13, NPM3, NPTX1, NPW, NQO1, NR2F2, NR4A1, NR4A3, NRCAM, NREP, NRP1, NT5C3B, NT5DC3, NT5E, NTHL1, NTNG2, NTRK1, NTSR1, NUBPL, NUCB2, NUDC, NUDT8, NUPR1, OAF, OAS3, OAT, OBSL1, OGDHL, OGFRL1, OLIG1, OLIG2, OPLAH, OPTN, ORM1, ORM2, OSBPL1A, OSBPL3, OSCAR, OSM, OSTM1, OTP, OTUD1, P2RX7, P2RY2, P2RY6, P4HB, PADI2, PADI4, PAFAH1B3, PAG1, PALD1, PALM, PARD3, PBX3, PC, PCSK6, PCYT2, PDE1B, PDE4A, PDE4B, PDE4D, PDE4DIP, PDGFA, PDLIM1, PDLIM2, PDZD7, PDZD8, PEBP1, PECAM1, PELI1, PELI2, PFKFB3, PFKFB4, PFKM, PFN1, PGAP1, PGLYRP1, PGP, PHACTR2, PHACTR3, PHB1, PHF7, PHGDH, PHLDA1, PHLDA2, PID1, PIF1, PIK3C2B, PIK3R5, PIK3R6, PILRA, PIM1, PIM3, PITX1, PIWIL4, PKIB, PKN3, PLA2G7, PLAC8, PLAUR, PLCB1, PLCB4, PLCH1, PLD4, PLD6, PLEKHF1, PLEKHG2, PLEKHG4, PLEKHO1, PLIN2, PLK1, PLK3, PLPP1, PLPPR3, PLSCR1, PLXNA1, PLXNB1, PLXNB2, PLXNC1, PLXND1, PMAIP1, PMP22, PNPLA1, PODXL2, POLR3G, PON2, POTEE, POTEF, POTEI, POU2F2, PPARD, PPARG, PPFIBP2, PPP1R15A, PPP1R16B, PPP1R27, PRDM1, PRDM8, PRDX2, PRG2, PRICKLE1, PRKAG2, PRKCA, PRNP, PRPF39, PRPF40B, PRR33, PRRT4, PRSS12, PRSS21, PRSS57, PRSS8, PRTN3, PSAT1, PSMB9, PSRC1, PTAFR, PTCH1, PTER, PTGES3L, PTGFRN, PTGS1, PTGS2, PTK2, PTMA, PTP4A3, PTPN12, PTPN14, PTPN22, PTPN3, PTPRC, PTPRE, PTPRF, PTX3, PTX4, PUS7, PWP2, PYCARD, PYCR1, PYCR3, PYROXD2, QPCT, QPRT, QTRT1, RAB27A, RAB31, RAB32, RAB7B, RAB8B, RABEPK, RAC3, RACK1, RALGDS, RAMP1, RAP1B, RAP1GAP, RAP2A, RARG, RASA2, RASAL1, RASGEF1B, RASGRF1, RASGRP1, RASGRP2, RASGRP3, RB1, RBFOX2, RBM47, RBMS2, RCAN1, RCBTB2, RELB, RESF1, RET, RETN, RETREG1, RGCC, RGL1, RGL4, RGS1, RGS16, RGS2, RHBDF1, RHEX, RHOBTB3, RHOC, RHOH, RHOU, RHPN1, RIDA, RILP, RIN1, RIPOR2, RIT1, RNASE2, RNASE3, RNASET2, RNF11, RNF144A, RNF145, RNF175, RNF19B, RNF207, RNFT2, RNH1, ROGDI, ROPN1L, ROR2, RPL11, RPL12, RPL13, RPL13A, RPL14, RPL18A, RPL19, RPL23A, RPL27A, RPL28, RPL29, RPL3, RPL32, RPL35, RPL4, RPL7A, RPL8, RPLP0, RPLP1, RPLP2, RPP25, RPP40, RPS10, RPS10-NUDT3, RPS14, RPS15, RPS16, RPS18, RPS19, RPS2, RPS24, RPS28, RPS3, RPS3A, RPS5, RPS6KA2, RPSA, RUMY2, RUNX3, RUSC2, RUVBL2, S100A10, S100A12, S100A4, S100A8, S100A9, S100B, S100P, S1PR1, S1PR2, SAC3D1, SAMD8, SAMSN1, SAMTOR, SAPCD2, SASH1, SASS6, SCARB1, SCARF1, SCD, SCPEP1, SDC2, SDC4, SDCBP, SDF2L1, SDK2, SEL1L3, SELENON, SELENOW, SEMA4C, SEMA7A, SEPTIN10, SERF2, SERPINA1, SERPINB2, SERPINB6, SERPINB9, SERPINE1, SERPINE2, SERPINH1, SERTAD1, SESN2, SESN3, SETD7, SFMBT2, SFXN2, SFXN4, SGMS2, SGSH, SH2D3C, SH2D4A, SH3BP5, SH3D19, SH3PXD2B, SH3RF3, SH3TC1, SHFL, SHTN1, SIGLEC10, SIGLEC12, SIGLEC14, SIGLEC5, SIGLEC6, SIGLEC7, SIGLEC9, SIGMAR1, SIPA1L1, SIPA1L2, SIRPB1, SIRPB2, SKIL, SLA, SLAIN1, SLAMF1, SLAMF7, SLC11A1, SLC12A2, SLC12A7, SLC15A3, SLC16A10, SLC16A6, SLC17A9, SLC18A2, SLC1A3, SLC22A4, SLC24A4, SLC25A1, SLC25A10, SLC26A8, SLC27A2, SLC27A3, SLC27A5, SLC28A3, SLC29A1, SLC29A2, SLC2A3, SLC2A5, SLC2A6, SLC2A8, SLC33A2, SLC35F1, SLC37A2, SLC37A4, SLC38A2, SLC40A1, SLC41A1, SLC43A2, SLC44A2, SLC4A5, SLC5A3, SLC67A1, SLC6A9, SLC7A11, SLC7A7, SLC8A1, SLCO3A1, SLCO4C1, SLPI, SLX1A, SLX1B, SMAD7, SMN1, SMN2, SMOX, SMTN, SNRNP25, SNX33, SNX9, SOCS1, SOCS2, SOCS4, SOD2, SOHLH2, SORD, SORT1, SP140, SPATC1L, SPEF2, SPHK1, SPON2, SPOPL, SPP1, SPRY1, SPRY4, SQOR, SQSTM1, SRC, SRGN, SRM, SSBP2, ST14, ST3GAL6, STAB1, STAM, STAP1, STAR, STARD10, STC2, STEAP3, STEAP4, STK17B, STON1, STOX2, STUB1, STX1A, STXBP1, SUCNR1, SULF2, SULT1A1, SULT1A4, SUSD3, SUSD6, SYNE1, SYNGR1, SYT11, SYTL3, TBC1D16, TBC1D4, TBXA2R, TCEA3, TCF7L2, TCN1, TCP11L2, TDRD9, TEAD3, TEC, TELO2, TENT5A, TERT, TES, TESMIN, TET1, TEX15, TFAP2A, TFDP2, TFEC, TFF3, TGFBR3, TGM5, THBS1, THBS4, THEM6, THEMIS2, THSD7A, TICAM1, TIFAB, TIMM13, TIMP2, TIPARP, TIPE3, TLCD1, TLCD3A, TLE1, TLE5, TLR1, TLR2, TLR4, TLR6, TM6SF1, TMC6, TMCO4, TMEM121B, TMEM141, TMEM147, TMEM150A, TMEM154, TMEM158, TMEM255B, TMEM263, TMEM273, TMEM38A, TMEM64, TMEM71, TMEM97, TMIGD3, TMT1B, TNFAIP2, TNFAIP3, TNFAIP6, TNFRSF10C, TNFRSF10D, TNFRSF12A, TNFRSF14, TNFRSF18, TNFRSF1B, TNFRSF4, TNFRSF8, TNFRSF9, TNFSF10, TNFSF14, TNFSF15, TNFSF9, TNIK, TNNI2, TNNT1, TNS1, TNS3, TONSL, TP53I11, TP53INP2, TP73, TPM2, TPRN, TPSAB1, TPSB2, TPST1, TRAF1, TRANK1, TRAP1, TREM1, TREML2, TRIB2, TRIB3, TRIM22, TRIM36, TRIM65, TRIM72, TRIO, TRIP10, TRPM4, TRPS1, TSHZ3, TSPAN2, TSPAN4, TSPO, TSPOAP1, TTN, TTYH3, TUBA1A, TUBA1B, TUBA4A, TUBB, TUBB4B, TUBE1, TVP23B, TYSND1, U2AF1, UAP1L1, UBA52, UBE2L6, UBE2W, UBL5, UCHL1, UCP2, UGCG, UNC5B, UNC5C, UNC93B1, UPB1, UPK3A, UPP1, USP44, USP53, VAMP8, VAT1L, VCAN, VEGFA, VENTX, VIM, VIT, VLDLR, VSIR, VWA5A, WASF1, WDR35, WDR54, WDR90, WIPI1, WNT5B, WSB2, WWC2, XAF1, YES1, YOD1, YPEL5, ZBED11, ZBTB1, ZBTB10, ZBTB16, ZBTB21, ZBTB26, ZBTB34, ZBTB6, ZC3H12A, ZC3H12C, ZCCHC24, ZDBF2, ZDHHC11B, ZDHHC14, ZDHHC8, ZFP36, ZFP36L1, ZFYVE16, ZFYVE28, ZIK1, ZNF117, ZNF254, ZNF257, ZNF296, ZNF300, ZNF43, ZNF44, ZNF484, ZNF492, ZNF493, ZNF503, ZNF518B, ZNF528, ZNF595, ZNF618, ZNF66, ZNF677, ZNF697, ZNF704, ZNF727, ZNF776, ZNF793, ZNF813, ZNF841, ZNF85, ZNF880, ZNF93, ZP3, ZSCAN18, ZSCAN31

Column: 41375_2025_2693_MOESM2_ESM.xlsx-Table_S11-Unnamed_1
Genes (876): AAAS, AAMP, ABCA13, ABCA5, ABCA7, ABHD16A, ABHD2, ABHD3, ABL2, ACACB, ACAT2, ACLY, ACP5, ACY1, ADAMTS14, ADARB1, ADCY4, ADGRA2, ADORA3, ADRB2, AGMAT, AGO1, AGO4, AHI1, AIG1, AK4, AKT2, ALKBH4, ALOX5, ALOX5AP, ALS2, AMIGO2, ANAPC15, ANKRD22, ANKRD27, ANKRD28, ANKRD35, ANKRD46, ANO10, ANP32A, ANXA3, ANXA5, AOAH, APBA3, APBB1IP, APOBEC3C, APOC1, ARAP3, ARHGAP35, ARHGEF11, ARHGEF17, ARL6IP1, ARPC4-TTLL3, ARSG, ASAH1, ASF1B, ASH2L, ASRGL1, ATG16L2, ATP6V1E1, ATP6V1E2, ATXN1, AXL, BBLN, BCAN, BCAS3, BCAT1, BID, BIK, BIN2, BIVM, BLVRA, BLVRB, BMAL1, BNIP3, BPI, BRD7, BRI3, BST1, C19orf38, C1GALT1, C1QBP, C1orf159, C1orf162, C21orf91, C2CD2, C2orf68, C3AR1, C6orf89, C8orf88, CABP7, CACNA2D3, CALHM2, CALM3, CALU, CAMKK2, CAND1, CAPG, CAPN15, CAPN2, CAPN3, CARD19, CAST, CAT, CCDC102A, CCDC149, CCDC159, CCDC9B, CCL23, CCL8, CCNB2, CCNG1, CCPG1, CCR2, CCT2, CCT7, CCT8, CD101, CD19, CD300C, CD300LF, CD320, CD4, CD44, CD52, CD82, CD93, CDA, CDCA3, CDCA8, CDH24, CDIN1, CDK2AP2, CDK6, CDKN3, CEACAM3, CEACAM4, CENPM, CENPO, CENPS-CORT, CENPT, CENPV, CEP55, CES1, CHAC1, CHCHD3, CHI3L1, CHST13, CIRBP, CKAP2L, CKAP4, CLEC5A, CLGN, CLN8, CLSTN2, CMTM2, CMTM7, CNIH4, CNOT7, CNTNAP4, COA8, COL14A1, COMMD3, COQ2, COQ8A, CORO1B, CPNE3, CPVL, CR1, CREB5, CRK, CRYL1, CSF3R, CSTA, CTDP1, CTNND1, CTSA, CTSB, CTSD, CTSG, CTSZ, CXCR2, CXCR4, CYB5R1, CYP20A1, CYP51A1, CYTH4, CZIB, DAB2, DAPK2, DCP1A, DCPS, DCTN3, DDI2, DDIT3, DDN, DDX21, DEFB1, DENND2D, DGAT2, DGKE, DHCR7, DHRS4, DHRS4L2, DHRS9, DNAAF2, DNAAF5, DNAH1, DNAH8, DNAJB11, DNAJC12, DNASE1, DNM1, DOCK10, DOCK5, DOK2, DPYD, DUSP6, DYSF, DZIP1, E2F7, EBI3, ECE1, ECHDC2, EDEM1, EDEM2, EIF3E, ELOVL3, EMC9, EMID1, EMILIN1, ENC1, ENDOD1, ENTPD7, ERMAP, ERMP1, ETS1, ETS2, FABP5, FAM110B, FAM111A, FAM111B, FAM117A, FAM220A, FAM229B, FARSA, FBXW5, FCER1G, FCGRT, FDPS, FERRY3, FGR, FHIP1B, FICD, FJX1, FLOT2, FPR2, FRMD3, FRMD5, FUCA1, FYB1, GABARAP, GAL, GALM, GALNT6, GATA2, GATC, GBA1, GBP2, GCA, GCN1, GCSH, GDA, GDF11, GJB2, GJB6, GLB1, GLB1L, GLG1, GLIPR2, GLRX, GLRX3, GLUL, GMFG, GNA11, GNA15, GNAS, GOLM2, GP1BB, GPCPD1, GPR141, GPR85, GRAMD1A, GRIN2D, GRN, GSTM1, GTSE1, H1-0, H2AJ, HACD4, HAUS1, HCAR3, HCK, HCLS1, HDGFL3, HEBP1, HERC5, HERPUD1, HEXA, HEXB, HFE, HGSNAT, HILPDA, HK3, HLA-A, HLA-B, HNMT, HNRNPU, HOXA10, HOXA11, HOXC10, HP, HPDL, HPF1, HPS4, HS6ST1, HSD17B7, HSD17B8, HSD3B7, HSH2D, HSP90AA1, HSP90B1, HSPD1, HSPG2, HTATIP2, HYCC2, HYOU1, ICOSLG, ID2, IDI1, IFI27L2, IFI30, IFNAR1, IKZF2, IL17RC, IL19, IL24, IL7R, INF2, INPP1, INSIG1, INTS13, IRAK2, IRGQ, ITGAM, ITGB7, JAML, JUND, JUP, KATNB1, KCNE3, KCTD12, KDSR, KHNYN, KIAA1958, KIF13A, KIF17, KIF1B, KIF20A, KIF21A, KIF2C, KIFC1, KIFC3, KIR3DL2, KIZ, KLF1, KLF13, KLHL42, LAIR1, LAPTM4B, LAPTM5, LAX1, LCAT, LDHA, LDHB, LDLR, LETM1, LGALS3, LGALS3BP, LILRA2, LIME1, LIN7A, LMF1, LPAR2, LPO, LRMDA, LRP1, LRPPRC, LRRC25, LRRC58, LRRC8D, LRTOMT, LSM4, LSP1, LSS, LST1, LTBP4, LY6E, LY75, LYPD8, LYPLA1, LYRM7, LYST, LYZ, MACC1, MAD1L1, MAF1, MALT1, MAML3, MAN1A2, MAN2B2, MANF, MANSC1, MAPK14, MAPK3, MARCHF9, MAST3, MATK, MCEMP1, MDFIC, MDH2, MESD, METTL21A, MFNG, MFSD6, MICAL1, MICAL3, MICU1, MIEF1, MIMS2, MLF1, MMACHC, MMP1, MMP24OS, MPST, MRPL16, MRPL36, MS4A3, MS4A6A, MSMO1, MSRB1, MSRB3, MTARC1, MTARC2, MTCL2, MTURN, MVP, MX2, MXRA7, MYC, MYD88, MYO10, MYO1F, MYO5A, MYO5C, MYO7A, MYRFL, MZF1, N4BP2L1, NADK, NADK2, NAGA, NAGK, NAP1L1, NAT14, NAV3, NCALD, NCAM2, NCF1, NCF2, NCKAP1L, NCKAP5L, NCOA1, NDST2, NDUFA7, NDUFAF3, NEURL1, NFAM1, NFATC1, NFKBIA, NHLRC2, NHSL1, NIBAN1, NINJ1, NIP7, NIPA1, NISCH, NLRC5, NMB, NME4, NME8, NOB1, NOLC1, NPC2, NPIPB5, NPL, NPM1, NQO1, NQO2, NSMCE2, NSUN5, NTPCR, NUCLEOLIN, NUDT14, NUDT16, NUDT8, NUP210, NUSAP1, NXPE3, OLIG1, OPTN, ORAI1, ORAI3, ORM1, ORM2, ORMDL2, OS9, OSM, OSTF1, OTP, OVOL2, P2RY6, P4HA1, PADI4, PAK1, PALM, PARP1, PC, PCBP3, PDCD2, PDGFA, PDIA4, PDP2, PEBP1, PER3, PET100, PGAM5, PGAP3, PHACTR3, PHTF1, PIGS, PIK3AP1, PILRA, PINK1, PIP4P2, PISD, PITX1, PIWIL4, PKIB, PKN3, PLA2G7, PLCB2, PLCD1, PLCG1, PLD1, PLD3, PLEK, PLEKHA5, PLEKHG4, PLEKHO2, PLPP5, PLTP, PLXNA1, PLXNB1, PNPLA1, PNPT1, PNRC1, POGLUT2, POLD4, POLE4, POLR1F, POLR2C, POLR2G, POLRMT, POP5, POR, PPA1, PPAN, PPAN-P2RY11, PPARG, PPCS, PPFIBP2, PPIF, PPM1M, PPP1CC, PPP1R27, PPT1, PRC1, PRDX1, PRDX2, PRKCA, PRMT1, PRR33, PRSS8, PSMB9, PSORS1C2, PSRC1, PSTPIP1, PSTPIP2, PTAFR, PTPN7, PTPRCAP, PTPRJ, RAB11FIP4, RAB27A, RAB29, RAB31, RAB32, RAB37, RAB3D, RAB7B, RAMP1, RASSF2, RCCD1, RCN3, RCSD1, RECK, RER1, RETN, REXO4, RFX3, RGS16, RHBDD1, RHEX, RIDA, RNASE2, RNF125, RNFT2, RNH1, ROR2, RPA2, RPL5, RPP21, RPP25, RPS27L, RRP1, RRP1B, RSL1D1, RTN3, S100A11, S100A12, S100A6, S100A8, S100A9, S100B, S100P, SAMHD1, SARAF, SBF1, SBF2, SC5D, SCAMP2, SCARB1, SCD, SCO2, SCPEP1, SDF2, SDHA, SDHAF2, SEC11C, SEC22B, SEC24D, SEC31A, SELENON, SELPLG, SERBP1, SERPINA1, SERPINB1, SERPINB6, SERPINE1, SERPINE2, SFXN5, SHC1, SIGLEC7, SIRPA, SIRPB1, SIRPB2, SLC11A1, SLC16A1, SLC1A4, SLC25A44, SLC26A8, SLC26A9, SLC27A3, SLC28A3, SLC2A8, SLC35B1, SLC36A1, SLC37A2, SLC38A2, SLC39A8, SLC43A3, SLC44A1, SLC48A1, SLC5A3, SLC6A6, SLCO3A1, SLCO4A1, SLPI, SMARCD3, SMCO4, SMIM14, SMIM19, SMIM29, SMPDL3B, SMTN, SMYD2, SNAPIN, SNUPN, SNX10, SNX29, SOCS2, SORT1, SPATC1L, SPATS1, SPEF2, SPHK1, SPINT1, SPPL2B, SPRY4, SQOR, SRA1, SREBF1, SRPRA, ST13, ST14, ST3GAL3, ST3GAL4, ST3GAL6, ST6GAL1, STAB1, STARD5, STAT2, STAT3, STIM1, STRIP2, STX5, SULT1A1, SULT6B1, SUSD3, SVIL, SYK, SYNE3, SYNGR1, SYTL3, TACC1, TAF7, TAP1, TBC1D2, TBC1D7, TCF19, TCF3, TCOF1, TEAD3, TEKT2, TEP1, TERT, TEX10, TEX30, TFDP1, TFDP2, TFF3, TFPI2, TGIF2, TGM3, THAP11, THEMIS2, TIMP2, TINCR, TK2, TLE1, TLE4, TLE5, TLR4, TM6SF1, TM7SF3, TMC8, TMED8, TMEM106C, TMEM138, TMEM140, TMEM14C, TMEM205, TMEM263, TMEM33, TMEM9B, TMIGD3, TMOD2, TNFAIP2, TNFRSF18, TNFRSF4, TNFSF12-TNFSF13, TNFSF13, TNFSF13B, TNNI2, TOB2, TONSL, TOP2B, TPD52L2, TPP1, TPSB2, TPT1, TRAFD1, TRAP1, TRIB1, TRIM14, TRIM39-RPP21, TRIM65, TRIOBP, TRPM4, TSEN15, TSPAN14, TSPAN2, TSPOAP1, TTLL3, TTN, TUFM, TXNDC12, TYROBP, UBA2, UBE2C, UBE2D3, UBE2E1, UBE2R2, UBE2S, UBE2V2, UCKL1, UNC119, UPP1, UQCC6, UROC1, USP14, UTP23, VAMP5, VIT, VLDLR, VPS18, VPS29, VPS52, WBP1, WDFY3, WDR25, WDR54, WNT5B, WT1, XYLT1, YARS1, YEATS2, YIPF1, YY1, ZBTB47, ZCCHC2, ZDHHC14, ZDHHC23, ZMAT5, ZNF205, ZNF260, ZNF346, ZNF595, ZNF598, ZNF608, ZNF648, ZNF652, ZNF704, ZNF841, ZSCAN18
